Gene lists read by software from the paper's tables and supplementary files (Rummagene). Names were converted to human gene symbols, whatever the organism studied; row order is not kept.

Genes (242): CR1 COL6A1 CLDN6 P2RY13 CPA3 SLC17A1 CASQ2 CD5 SCML4 ZNF80 NKG7 GC ADAMTS2 P2RX1 OGN C7 MRO GRAP2 PTGFR GZMA ITGA4 SIT1 GREM1 IKZF1 ICAM3 MPPED1 KIAA1755 CXCL10 CCIN SOST FGF7 IL12RB1 GRM3 PAGE4 MFAP5 SFRP4 GAB3 FGF5 SPN CORO1A SFRP2 TFAP2B SCN2B PLN FAIM2 ITGA11 LST1 TPSD1 ICOS CD37 OLFML3 COLEC12 GFPT2 KRTAP5-10 HSPB7 CXCR3 PDLIM3 ASB5 COL6A2 FAP TNFAIP6 FAM20C CRTAC1 TNC FNDC1 CAMK2A DCN CD3G LCP2 MAP4K1 DPT UGT2B15 IGLL1 TBXAS1 GBP5 ANXA6 SLA2 PENK GPR171 CHRM2 NCF1 SERPINA7 GPC6 F13A1 GZMH IL2RG CFP TNFSF13B SSTR3 RSPO2 CD6 SLAMF1 ITK MSC LRRC15 AADACL2 GIMAP1 ANKRD29 PRF1 ACTC1 DPP10 IL32 PYHIN1 ADRB3 SLAMF6 GALNT17 CD2 SCRG1 MMP9 ARSI CTHRC1 NEFL HCST CTLA4 PTX3 SGCA LAT2 COMP WAS BFSP2 XPNPEP2 LAX1 MAP1LC3C BPI GIMAP4 GZMM RASSF4 CD27 CD8A CYP2C9 FHL1 ABI3 GNGT2 TRAT1 CILP IGSF21 SFRP1 PDE4B LTB TBX21 FGF16 SPTA1 CPXM2 SLC17A4 KLHL6 DPEP1 COL10A1 CMKLR2 CD3E UGT2B28 FCRL4 SH2D1A LAG3 SRPX UGT1A1 CES1 ZNF683 PDCD1 PARVG UGT2B11 GZMB REG4 UGT2B10 IL21R KIR2DL3 RSPO3 CXCL12 CNN1 ARHGAP15 TIPE3 BNC2 DES CPXM1 CD72 KCTD16 FAM78A TBC1D10C GPR68 CCL5 UBASH3A TLL1 MYO1F MEOX2 BTLA CHRDL2 GLP1R FLNC IL27 HPSE2 PTPN7 FAM20A EMP3 SPINK4 CD40LG APCDD1L IL10 SPHK1 ROR2 CEACAM21 SAMD3 IL21 PLA2G5 GPR18 LGALS4 FOLR2 CD7 CD48 ITGAL CCDC80 LAPTM5 PRRX1 ISLR COL11A1 PPP1R16B CD4 IL10RA SLC26A5 CHRDL1 LYZ ADCYAP1 ARHGAP9 HSPB6 FPR1 LTA HGF CD52 KLF17 ANGPTL1 AEBP1 POSTN CXCL11 GIMAP5 TRAF3IP3 PTPRC ATOH8 RPE65 HMHB1 SP140 KCNMA1 F2RL2 GLT8D2 MYO1G
Column: Table_2.docx-0-Intercept
Caption: Click here for additional data file

Genes (293): GZMM UGT2B11 CCDC80 RPE65 SLC17A1 IL21 PTX3 FCRL4 ICOS ADRB3 GBP5 TPSD1 MAP1LC3C MAP4K1 SASH3 SRPX GLT8D2 PRF1 ATOH8 F2RL2 TNC CD72 CXCL10 PDCD1 GABRP TNFSF13B FAP LTA MYO1G GPR18 GALNT17 ARHGAP9 CFP CES1 PYHIN1 IL32 CPA3 SFRP2 CEACAM21 SYNM CYTIP CHRDL2 CLMP ADAMTS2 SLAMF6 GLP1R PLN APCDD1L GNGT2 NCF1 F13A1 CMKLR2 IL10RA PRRX1 SPINK4 AARD BTBD16 TRAF3IP3 ANGPTL1 KCTD16 SCN2B C5AR2 GIMAP1 KLF17 UGT1A1 CD7 LAX1 GREM1 SPANXB1 CD37 PHGR1 SPTA1 ZNF683 PLA2G5 SERPINA7 KRTAP5-10 RFX8 ITGAL GPR171 CILP SIT1 ADCYAP1 CPXM2 FPR1 CNN1 CALHM6 CYP2C9 OGN FAM20C CHRDL1 LAT2 GPC6 ASB5 LRRC15 KCNMA1 IGLL1 GTSF1L HSPB7 ACTC1 MPPED1 MMP9 ANKRD29 ARSI CD8A IKZF1 CD27 REG4 COMP ISLR UGT2B15 TBX21 UGT2B28 IL12RB1 SHISAL1 CHRM2 SLAMF1 XPNPEP2 GRM3 PTGFR PLPP4 DPEP1 LCP2 ECRG4 NKG7 TBXAS1 SSTR3 ERN2 CXCL11 KLHL6 RHOXF2B CXCR3 CR1 ITGA11 MRO P2RY13 CXCL12 CAMK2A SGCA BNC2 WAS PTPRC CTLA4 OLFML3 ZC3H12D TRAT1 FAM78A COLEC12 NEFL SOST KIR2DL3 CD4 FGF16 SLC26A5 FGF5 TBC1D10C ACOD1 SLC17A4 CCN2 GRAP2 ZNF80 SERTM2 SCML4 CD3E TLL1 LYZ FNDC1 DPT TPSAB1 FERMT3 TFAP2B CLDN6 UGT2B10 EMP3 C7 IL2RG SCRG1 ABI3 DPP10 ADGRG5 NIBAN3 LGALS4 CD40LG MSC SPHK1 KLK5 BFSP2 CTHRC1 RASSF4 CD2 LYVE1 LAG3 SH2D1A ARHGAP15 CPXM1 CD48 LAPTM5 HGF CD6 IL21R NUGGC CYP4F8 THEMIS ITGA4 IL27 S100A7 KIAA1755 ROR2 CCN4 GZMB SFRP1 FLNC CCL5 MFAP5 TIPE3 IGSF21 RUBCNL UBASH3A SP140 GIMAP4 CORO1A LTB PTPN7 BHMT PKDCC GIMAP5 PARVG HCST FOLR2 ICAM3 FHL1 PDE4B PPP1R16B RSPO2 HSPB6 C14orf180 PDLIM3 TIGIT RASAL3 COL11A1 PENK PAGE4 GPR68 SPN SAMD3 FAM20A POSTN CD3G MEOX2 ANXA6 COL10A1 DES CD52 TNFAIP6 A1CF GZMA DCN CCR5 SLA2 BTLA GFPT2 JAML BPI AADACL2 COL6A2 FAIM2 SNX20 HPSE2 MYO1F P2RX1 AEBP1 GAB3 TMEM255A SFRP4 ITK FGF7 RSPO3 CRTAC1 SYNDIG1 CCIN CD5 BPIFA2 BRINP2 LST1 TMEM178A FAM180A CASQ2 ZNF831 HMHB1 IL10 COL6A1 GC C4orf54 GZMH
Column: Table_1.docx-0-gene
Caption: genes for the establishment of a prognosis prediction model in internal train set ( **Tables S1, S2**)  Click here for additional data file

Paper: PMC8126988
